Paper: PMC4227886
Source: Rummagene, which extracts columns of genes from supplementary tables. Genes are given as human symbols even where the study used another organism, and not in the table's order.

Column: pone.0112896.s003.doc-0-Gene
Caption: and analyzed by student’s t-test. The primers for real time RT-PCR were presented in **Table S1**  Primers for real time RT-PCR. (DOC)  Click here for additional data file
Genes (45): ABCG8 ACER2 ADPGK ALDH1A3 ATF7 BCL6 BIRC5 CDK2AP1 CISH DUSP28 FABP1 FGF1 FGFR3 FTO FURIN GAPDH GPX7 HGF IGF1 IRF8 LIPG LPIN1 MAFK MAPKAPK3 MEF2A NECAB1 NME1 NT5M PDE10A PDGFB PHGDH PKIG PLPP3 PNPLA4 PRKAR2B PTK2B PTPRC RGS6 ROMO1 RUNX2 SOCS1 SOCS2 SOCS3 STAR THRSP

Column: pone.0112896.pdf-0-Name
Genes (17): AFP BCL6 CCK CCKAR CISH KIAA0408 NECAB1 PDE10A RGS6 RPS28 SCN4A SERPINA4 SSTR1 STAR TAGLN3 TGM2 TTLL3

Column: pone.0112896.pdf-3-Name
Genes (6): BCL6 CISH FOXP2 IRF8 ROBO1 ULK2
